Paper: PMC9061776 (part 1 of 3)
Gene lists read by software from the paper's tables and supplementary files (Rummagene). Names were converted to human gene symbols, whatever the organism studied; row order is not kept.

Column: 41467_2022_29942_MOESM4_ESM.xlsx-Common_DE_-_progenitors-Unnamed_1
Caption: Next, we used RNA sequencing of PTHS and control neurons from **2**  Supplementary Data 2
Genes (575): AMER1, RPH3AL, POU2F1, DNAAF11, JAM2, GDPD2, GLCCI1, BMP5, SLC2A4, MYCN, PLAGL1, WNT2B, GALNT16, LSR, RGS5, CRYBG2, FAM78A, TIGD4, ADORA1, ODAD2, CDH20, ADCY1, TRPV3, CNTNAP2, SPSB4, USH2A, VSTM2L, FUT9, TBC1D10C, SULF2, HUNK, BEX2, CRYBA1, MGST1, CSPG5, TACR3, TSPAN18, FBXO15, MTUS1, SHISAL1, SOX3, STOX1, PLEKHA6, ST6GALNAC3, CENPV, ARL4A, TIMELESS, GBX2, ASPHD2, TMEM145, RAB3C, ZNF747, GREB1L, MMRN1, PCDH15, PAX6, SIRPA, CDON, DBH, LIN28A, RIMS4, SRRM3, NLGN1, SEMA7A, PTBP2, EBF2, METRN, ALPL, SDC1, BTBD3, NKAIN2, H4C11, GPX3, MBTD1, TMEM132B, CDK5RAP3, CNPY1, SDK2, TRABD2B, PHOX2A, PAK1, CD24, CD1C, OLIG2, TSPOAP1, WNT3, PPP4R4, ALKBH2, NMU, DNAJA4, NR6A1, PHOX2B, ONECUT2, ZBTB12, CLDN11, IKZF4, TFAP2B, SIPA1L2, HEPH, CNIH2, STK33, DOCK3, CELSR2, RFTN2, SLFN13, NALF2, ENHO, ALPK3, EPB41L4A, HMGN5, PDE7A, SEPTIN3, FGF9, SPATA13, CDKN1C, MSI1, SYT13, MYCL, XYLT1, APOC1, SOX21, C14orf132, F8A3, MACROH2A2, CACNA1G, SHPRH, ADM, MYH14, FOXB1, PMEL, CNTN2, PAX3, SALL4, APOLD1, FNDC5, HES3, ACVR2B, SHF, SOBP, TSPAN12, REEP1, SFMBT1, HS3ST3B1, PRKG1, GDAP1L1, FOXP4, SLC16A9, IGDCC3, RASL11B, ARHGAP44, GRK3, TMEM178B, TSGA10IP, TNN, GLUL, PLP1, TSPAN11, PHETA2, ABCC4, HECW2, METTL24, TAFA4, GPLD1, ALX4, SPOCK2, PCDHGC4, C2CD5, HLA-DOA, TMEM151B, PLPP7, SPRING1, CMKLR2, GRM2, AXIN2, TIGD3, RADIL, CUX2, SYBU, KLF15, OSBPL3, PRTG, RBPMS2, EN2, PNMA3, FAM117A, STON2, SCG3, IFT140, TRANK1, TRPM3, EPHB2, PTPRN2, WFIKKN1, B3GAT1, RNF175, WNT8B, SYT10, EYA1, FHAD1, ONECUT1, NR4A3, IRX5, UNG, PGBD5, REC8, COL26A1, IRX2, PLXNC1, CLYBL, CPAMD8, GADD45G, LINGO1, NCALD, ADGRF1, PRRX2, USP44, CCDC160, RHPN1, FRMPD3, RIMS3, S1PR2, IRX1, NAV1, EDA, QRICH2, GREB1, ADAMTS19, MAP2K6, SOX4, PTN, KCNQ4, AMER2, CRABP1, HPDL, ST6GAL2, POU3F4, KMT5C, RHBDL3, ASMTL, FAM221A, IMPA2, IL17RB, ARHGEF39, NKAIN1, SSUH2, RGMA, NECAB2, MAP7, EPHB6, MFAP2, LFNG, SCUBE3, MDK, PASK, CHST9, EFS, BMP7, TRIM24, CFAP91, COL9A1, PCDH8, STRBP, EPOP, DYDC2, GAS1, JARID2, LTBP4, ZSCAN23, CPS1, PNCK, KIF21A, EFNB3, PIP5K1B, SULF1, AIF1L, SIX5, ZNF497, CA14, CCDC177, SRGAP3, SEMA5B, PLEKHG4B, HGD, KNDC1, ZBTB16, ERVMER34-1, GPRIN1, DLEU7, RASL10B, BMPR1B, FBN3, ZNF726, DSEL, EMID1, ZC3H12B, NCAN, SACK1H, CACNA1D, SLC12A8, NELL2, ATP1A2, BAIAP3, IGF2BP1, GPRIN2, CCDC85C, PTPN13, VSTM2A, LRP2, OLIG1, TAGLN3, ZFP36L1, CFAP300, IKZF1, PAX8, TMEFF1, FSIP2, LHFPL4, SETD6, FCGBP, AMPH, SMOC1, HIP1, CTNNA2, NHLH1, FAM174B, DNMT3B, CCDC40, TFDP2, ZFP3, ZSWIM5, FRAS1, LIM2, BEX1, GKAP1, PRIMA1, PAX5, FRZB, TRIM71, FUT8, SALL2, MPP7, ZNF385A, CDO1, ENPP2, TVP23A, FBXL20, LEMD1, FSIP1, INAVA, CRABP2, PDE1B, DIS3L, SLC29A3, ARHGEF25, FAM47E, SATB1, ZIC1, GALNT12, RBFOX1, KLHDC9, SPHK1, VEPH1, SLC12A7, DISP3, SEMA3F, LRRN1, CTNND2, CHDH, CBX2, EML6, PDE3B, ADAMTS20, SCML2, ENPEP, MAPK10, IRX6, GPRC5B, CPE, IGSF9, CPNE4, KCNK5, DLGAP1, TMCC3, PINLYP, CECR2, EFCC1, FBLN2, MPP2, CASKIN1, TSTD1, GJB3, SLC6A9, ADCYAP1R1, ZIC2, RASSF10, COL2A1, PBX1, ACBD7, C16orf82, FZD9, USP49, COL4A6, CD82, PAIP2B, HHIPL1, NEUROD4, DRAXIN, BEND3, IRAG1, TIAM1, CNKSR2, TBC1D3D, CALN1, ZNF536, CALHM5, PCSK2, CACNA2D2, RCBTB2, NHS, ATP1A3, FIGNL2, RYR1, PPM1L, GJA4, EHMT2, RNF150, RCOR2, EPHB1, SMIM10L2A, CHRNB2, LAMA1, RHOU, ZFR2, FBLN7, ID4, NADK2, IGLON5, AGBL5, BLACAT1, CFAP210, FGD6, SEMA4D, RGPD2, ABCB4, WNT5A, ZIC5, LIN28B, MPDZ, PPP1R1A, IGFBPL1, PLCH1, TENT5A, SLC1A6, MCF2L, AMIGO1, GSX1, LRRC4, EFNA5, FAM107A, SLCO3A1, CDH23, DNAAF3, SHISA3, NHSL3, FAM167A, SPATA17, SOX13, SLC68A1, DTX1, CFAP92, CRB2, AASS, TMEM38B, KCNJ16, N4BP3, SLC2A1, DLGAP3, FZD7, GNG7, TMEM179, CAMKV, INPP5F, ZNF219, TCEAL5, PZP, SORBS1, SBK1, PAX7, SFRP2, RNF122, SCAMP5, TCEAL2, ZNF232, ELAPOR2, SYT6, TCF7, FAT4, FGFR3, LLGL1, HIC2, COL23A1, HCN4, DGKI, PHF21B, PANK1, FAM181A, PTGIS, KCNN3, ZNF785, ZIC4, NPHP4, DTX4, TSPAN7, MTTP, FOXJ1, LMTK1, RAB11FIP4, TTBK1, SLC5A4, KCNC3, ZNF439, FGF18, FREM1, MCM2, RIMS2, CTSZ, CDH18, SFT2D3, FCHO1, FAM227A, FGF10, EEIG1, NEBL, DLL1, ICA1, FOXN4, NAP1L2, PRMT8, KCNC1, BDH1, GNAL, ASPNAT, SKIDA1, NREP, GRTP1, RND1, KCNAB3, WNT9B, ZMAT4, POU3F2, SLC7A3, PLEKHG4, PSD4, RHEX, CTNNA3, AIM2, PIK3C2B, CD74, CENPVL3, RIC3, NRG3, TMEM45A, EBF3, KCNH7, MUC12, BCL2L11, SLC6A8, WFDC2, UBXN11, SLC8A3, KLHL14, EPB41, ABCB1, PTGS1, CDC7

Column: 41467_2022_29942_MOESM4_ESM.xlsx-Common_DE_-_progenitors-Unnamed_2
Caption: Next, we used RNA sequencing of PTHS and control neurons from **2**  Supplementary Data 2
Genes (1286): CCDC102B, KNTC1, PAPPA, H4C9, H3C12, HMMR, MCM3, SENP1, TRIT1, OXTR, EHMT1, XRCC6, SEMA4D, RECQL4, ABCA5, S1PR1, CCNE1, PAK5, CACNA1D, H1-3, CFDP1, PDE1B, TRIM24, HNRNPH3, BCL7A, VRK1, AP3B2, SOX3, KCNQ2, CELF3, GREB1, NPM1, ZSWIM5, APOLD1, H3C1, SRRM4, NEK2, PLIN2, LAMA1, TRMT13, KCNC1, C4orf46, NUF2, RPA2, RNF130, FAM111B, STK26, VWCE, NAP1L2, TOE1, CCDC150, CAMKV, LIN28B, GINS1, CLGN, CD82, DLG2, MMS22L, EXOSC8, IGDCC3, MYH10, MTTP, MSI1, USP49, TMEM88, RAPGEF5, CHTF18, PIMREG, GMNN, CFAP20DC, XYLT1, BCAT1, ZBTB39, NXPH2, NOPCHAP1, DUSP22, ABRACL, TXNL1, TTLL4, BIRC5, CCDC138, INTS6L, CEP78, WFDC2, PKIA, H2BC12, TFAM, ATP1A3, THAP12, NUDCD1, ABCC9, MATN3, BACC1, SFPQ, ANKEF1, MCM6, C21orf58, KIF26A, HHIPL1, KHDRBS1, PARP8, EIF3C, UBE2I, TRIP13, NDUFAF2, TCEAL5, NAE1, PHF21B, RFC3, RHOBTB2, SNRNP40, TMEM74, OBI1, SACK1H, CCDC80, PIGW, TUBA1B, JPT1, PHF5A, KCNC4, SAAL1, KDM1A, STAC, BMPR1A, ITPRIPL1, H3C2, CCDC15, MRTO4, JAM3, CDC7, CENPE, NASP, ZNF620, MYO1B, SERBP1, ARHGAP20, KHDC1, LMNB1, REC8, FGF13, SKA3, MSH5, PRIM1, SPATA33, KIF4A, PMEL, ARHGAP11A, NOP56, OSBPL3, PPM1L, TCEAL2, EBNA1BP2, NKAIN2, GDAP1L1, SINHCAF, SEPHS1, LRRC55, AP1AR, BRCA2, KCNK2, PCNA, H2AC8, LSM6, SF3A3, CALHM5, DPYSL2, NCAN, CITED2, H2BC15, MRPL11, CYB5R2, ST6GALNAC3, FEN1, ARID3B, PDE7A, FARSB, PALS1, CLN6, RNF175, CTNNA2, THAP9, GLMN, FANCG, ACTR3B, RAD54L, RCOR2, RNF138, PABPC4, TOMM40, DLGAP5, IMPA2, LMNB2, PLCH1, ZC4H2, PARP1, FANCD2, LIG3, CDK4, ELAVL2, DDI2, OIP5, CHD1, NHS, NUP62, BMP3, RBM14, CCNJ, RNPS1, RUVBL1, SULT1B1, CCT5, SLC7A2, RNF144A, ELAVL4, PNMA3, LRRN1, GLI2, RMI2, EFNA5, TIPIN, TPRKB, VANGL2, SRSF3, CEP43, H3C7, CFAP58, JADE1, BTBD3, NSDHL, SNRPG, H3C11, IDH2, EIF5, STRIP2, ARID3A, PFAS, ODAD2, GJA4, FABP3, MCM2, SLX1B, HMGN2, DDX39B, FANCI, DDX11, ASPHD2, NRG3, IGF2BP1, H2BC11, H2BC9, TACR3, TIMELESS, PUS7, RPA3, SARDH, LPCAT1, DHX34, TONSL, SEM1, ARHGAP11B, BSN, ATAD5, RANBP1, FIGNL2, UBE2S, DLL3, MTUS1, GJC1, FAM184A, EIF1AX, FOXP4, ZWINT, ZCCHC8, ACOT11, CASD1, TSPAN18, NUDT21, PTBP1, ERVMER34-1, POLR3G, H2AC12, CRB2, H2AC17, EMB, SLC1A6, NTN4, RNASEH2A, ZNF511, CHD7, H4C4, SLC7A8, PSMB7, H2AC21, TRAIP, CDC20, KIFC1, TM4SF18, SFT2D3, HNRNPL, ZNF726, CIP2A, TRIM6, MAPK10, SLC25A24, PRKCH, STIL, SEMA3F, CTPS1, SIVA1, PTPN13, RRP7A, CBX2, MCM4, RBFOX1, APLNR, TACC3, GPR63, RCBTB2, ODC1, ZCCHC3, PLCB2, MIS18BP1, ZNF443, GABPB1, NUP107, CPVL, BCL2L12, NOP58, COL2A1, DPYSL5, KHSRP, CNOT7, UTP20, FLT4, CMPK2, PAICS, E2F2, NCAPD2, EXO1, MIS18A, GFRA2, LRRC3, SUPT16H, DRP2, ZNF280C, HMGCR, ASF1B, ABLIM1, HNRNPU, ALKAL2, SSBP3, H2BC5, ILF3, ZNF93, PPP1R16B, C18orf54, PAIP2B, ASXL3, PARPBP, SRPK1, TMC6, FLRT2, LRP2, FKBP5, MCMBP, DNAJC15, BTBD17, RESF1, MARCKSL1, PRPF4, IPO4, POLD3, POLE3, BORA, NDC1, LASP1NB, IDI1, UHRF1, CDCA8, GREB1L, MAGI1, HILPDA, B3GNT5, HDAC7, IGFBPL1, CHEK1, NDC80, RAD51, USP37, ZNF202, CSE1L, SNRPA, ZNF738, SNRPF, SLC38A1, SRSF1, CACYBP, ZNF114, JARID2, PGBD5, CENPV, H4C5, TMTC1, HSPD1, AUNIP, CALB1, H2AC16, POLQ, WNT3, RIMKLB, CCNB2, OPN3, TSPAN13, BRCA1, RPP30, H2BC18, CASP8AP2, RFC4, ZNF391, PRRG3, THSD7A, CECR2, CIB2, PDE1A, IGFBP3, KCNH7, FDPS, SMCO4, ZNF367, ZNF660, FZD2, H2BC13, CHAF1B, ACVR2B, CKAP2, MIX23, CFAP92, GDF10, ZNF90, MYCL, OLIG3, ORC1, TBL1X, CDK1, TDP1, PBX1, TBC1D1, AURKB, AJUBA, CERK, HPCAL4, PATZ1, H4C14, SRSF2, MSH2, SLC5A4, MYBL2, PECAM1, TSGA10IP, SDK2, GNAL, TAFA4, ANP32E, LDB2, TOP2A, IQCB1, MASTL, RRM1, MAD2L1, GPR27, HMGCS1, CHGB, GABRB3, TMEM216, USP44, DYNC2I2, MBD2, EPB41L4A, SPAG5, HSP90AB1, ZNF724, SLITRK4, DTL, FGFR1, HASPIN, H4C2, HPDL, NUAK2, MAP7, H2AX, BRD9, KIF21A, SKA1, ISOC1, GABBR1, SEMA7A, RPA1, FRG1, PIF1, ROR2, WDHD1, MMRN1, HTATSF1, HMGA2, ARAP3, WDR90, C9orf72, HELLS, RCAN2, ADM, CBS, CNTLN, SNRPB, DYNLL2, CHRNA5, ZFP69B, RPS17, LTBP4, EMILIN2, GPR19, TFPI2, BEX2, VEPH1, TRIM71, MYCN, AKAP1, MYBBP1A, CCDC177, SPSB4, UBE2E3, HNRNPAB, ACBD7, NBPF1, TUNAR, CDC25C, MVK, PTPRN2, FZD1, FIRRM, ABTB3, TLNRD1, ING5, SEMA5B, ALPL, ST8SIA2, SERPINA5, FANCB, DEPDC1B, GART, TRIM28, DERL3, CYP51A1, HMGN1, EIF4EBP2, CKS1B, LGALSL, COTL1, SRRT, FAR2, PGRMC1, SPX, CENPN, SQLE, HSD17B7, KIF15, ARK2C, SUV39H2, PLEKHG4B, FAM241A, ZIC2, RASL10B, SLC45A4, TUBB, FLVCR1, EIF4A3, GBX2, CTTNBP2, USP1, ERC2, DPYSL4, PAX5, NHERF1, MGST1, TXNDC17, LRRC17, ICE2, DNA2, UBE2T, BEND3, MAPK8IP2, EFS, STMN1, RPRM, GRAMD1B, PRELID2, AMER1, ELOVL6, NUP153, DSCC1, LIMD2, CNTNAP2, RPS12, SSUH2, PHGDH, STON2, SLIRP, TCEAL7, CPXM1, KLHL14, TNN, NRGN, ADAMTS7, UPK3BL2, ARHGEF39, POU3F4, POLA1, MRPS15, LTV1, PTCH1, PANK1, SUPT3H, GLB1L2, IGF2BP3, SLC43A3, ZNF69, GRIP1, HS6ST2, DARS2, CDC6, CENPI, PUDP, PLAGL1, ZNF551, HHIP, CENPVL3, DBF4, PCLAF, OLFML3, XRCC2, APOC1, TROAP, SLC20A1, SFRP2, ZMAT4, PDE5A, EFNB1, ERCC6L, SCUBE3, COPS3, TMEM237, LIX1, URB2, ASPM, SMC3, H2AC15, TMEM47, CLIC1, PTX3, EXOSC2, PIK3C2B, NELL2, LINGO1, AASS, PLAG1, MCM10, HMGA1, SBK1, TTF2, SET, SOX11, PPP1R1A, ZNF835, DHFR, CARHSP1, RRM2, H2BC17, H1-10, SYT10, STRBP, EYA1, PCM1, KCNK5, DNMT3B, LBR, SLFN13, TP53I11, SLITRK5, WNT2B, EZH2, TRMT6, TGFBR3, LGI2, KIF11, RUNDC3B, RNF43, EPB41, IRS1, CEACAM21, NECAB2, CHRNB2, DHX9, IGLON5, UBE2C, NEK3, KIAA0753, EPOP, CDC25A, FGGY, NCAPH2, ST8SIA4, CEP85, FGF9, CRABP2, TADA2A, CCDC14, TRPM3, ABCG2, EN2, PTPRD, ARHGEF16, NUTM2D, CDC45, MDK, CENPW, LIPT2, MTF2, DNAAF2, MEGF6, ALDH1B1, INCENP, DCLRE1A, PLK4, NUCLEOLIN, AIM2, RFC2, PPIL1, NMU, FXN, ZNF695, B3GLCT, CIT, H4C6, MMAB, PLK1, ANAPC7, RIPPLY3, HMGB2, ERBB4, TEK, CHAF1A, AKAP12, ELAVL3, MCM8, WDR4, DYDC2, SNRNP25, BUD13, SLC43A2, POU2F1, MUC12, KDM2B, SKIDA1, ZNF273, CRYBG2, TFAP4, NCALD, ZIC5, SNRPE, MDC1, FANCE, PUS1, TCERG1, WNK3, VSTM2L, PCDHGC4, ADCYAP1R1, KIF14, TAGLN, YEATS4, MED28, TAF5, DTX4, TAF1A, MLH1, FNIP2, BUB1, PASK, NKAIN1, SSRP1, TTK, ERH, H2AC14, MCM5, PPM1E, PIEZO2, KIF21B, ZNF442, EDA, SLC25A13, ALYREF, SLC1A5, KCNJ16, MAT2A, ZNF138, KLF3, RTKN2, TTC27, CXADR, SRSF7, SPC25, AGTPBP1, NAALAD2, FAM174B, QTRT2, FIGNL1, HROB, HAUS5, FANCC, SEMA3A, AK4, GRK3, CEP83, MACROH2A2, RAB39A, ASTN1, SFXN2, FGFBP3, NHSL2, SOX1, GMPS, CD93, PLEKHH1, TMEM97, CENPX, RGS22, RNF2, RBM12, KBTBD11, HJURP, PRIM2, NVL, EML6, DEK, DCX, BOD1, SYT16, WFIKKN1, MEX3B, FBL, IRX2, SLC16A9, PCDH19, CCNB1, DNAJC9, H2AC7, PRMT1, EBP, ANP32A, ACTL6A, SGO2, MVD, SH2D5, CEP128, PRMT8, ARHGAP33, PPRC1, SLC30A8, NUP58, RAMACL, H4C1, FST, NUP62CL, GINS3, DMC1, TMPO, GNL3, UNG, DDIAS, H2AC20, TMEM121B, PLEKHA8, MIOS, CD24, LRRC4, POU3F1, GALNT8, ZNF532, C3orf70, POLR2D, CPSF3, ZNF518A, FLI1, SMO, RUMY4, TTI1, GTPBP3, LMAN1, VGF, RIMS3, EMILIN3, APELA, PRTG, MND1, PDCD11, STXBP5L, H2AC13, HEATR1, ZNF559, SYT2, SPC24, GALNT13, CKS2, CHEK2, HIC2, RNF122, BUB1B, DUSP6, CDH7, EME1, PALM2AKAP2, SH3GL3, ZNF215, WDR75, YBX1, KNOP1, FGF18, GRM3, PLEKHG3, BCL2, ZBTB12, IL4R, ARL4A, LIG1, CNPY1, POLR3K, HNRNPD, HNRNPH1, TSEN54, TBL1Y, PLCXD1, INTS8, MDM4, FREM1, ADAMTS12, SV2C, GLUL, TEDC2, CCNF, SHROOM3, NUDT10, SNRPA1, SACK1D, AADAT, C2CD5, ECM1, RBPMS2, CYB5B, LMO3, CRABP1, ADSL, MAP2K6, BZW2, CCDC34, TICRR, NDN, LFNG, H3C14, ONECUT2, TRPV3, TMSB15A, IGSF9, POLA2, H3C6, EN1, PSMG1, PBX2, CCDC85C, XRCC5, GALNT12, CCNA2, OTULINL, HFM1, HNRNPDL, TBC1D3, PAX8, TGFBR1, ORC6, ARGLU1, NUP93, CENPK, H2AC11, CDT1, FDFT1, ENPEP, TBC1D10C, PLBD1, ATAD2, NUDT15, CDCA5, MTCL3, CRISPLD1, PHOX2B, DIS3L, ECT2, P2RY1, HAUS1, ZNF117, PTMA, ERI2, SHPRH, H2AZ1, SLC29A1, PHLDB2, GINS2, ZFHX3, SRSF6, GVQW3, HGD, PSMC3IP, ZNF747, CTDSPL2, H2AC4, ZNF678, C2orf69, SLF1, ARL6IP6, KIF20B, HMGB3, FANCA, MACROH2A1, DPPA4, PPP2R1B, RBMX, ALMS1, KNSTRN, FAM107B, NCAPH, SLC7A3, FUBP1, ZNF730, LIN28A, ZGRF1, CNTFR, TRDMT1, H4C13, SIMC1, ZNF107, ISYNA1, GINS4, ZBTB16, CPAP, NCAPG, TTLL12, SALL4, GULP1, FAM117B, SH3BGRL2, SPRY4, MAT2B, CENPH, PCSK9, SLC2A1, CENPO, MTBP, HNRNPA0, TPX2, KLHL23, ARHGAP28, PLPP7, NCKAP5, CYRIA, ADNP2, ZNF43, LAS1L, H3C8, B3GALT5, INAVA, CNTN6, CCDC184, SCLY, H2BC21, H4C8, ETV4, S1PR3, PODXL2, SYT13, NUP50, DCTPP1, MRPL3, XPO5, TK1, HEPH, TRIM59, H1-5, TEAD4, C17orf75, EPHB6, KIF18A, NOLC1, UNC119B, MAP2K1, CENPU, LAMC3, CBX1, NOL11, IPO5, TRA2B, H1-2, GNG11, STAT5B, H4C11, TEAD2, PCDH15, TMEM151B, HNRNPC, NUP160, FOXM1, RIMS2, KIF2C, RBM28, GEN1, FUT4, CCDC152, POLE2, CLSPN, ANKRD33B, BRIP1, WDR5, BRSK2, POTEI, TRPC4, CPAMD8, CMTM7, TIE1, ONECUT1, RFC5, ADA2, HDAC2, WDR76, SNRPD1, COL3A1, SCML2, AMER2, RIOK1, ACP1, SAE1, ABCB1, SLC2A3, SMARCC1, PPARGC1B, WDR73, FHOD3, RAD51AP1, CAVIN4, ZNF124, SCN8A, MCM7, SFMBT1, SKP2, CTSZ, ADGRF1, WDR62, SETMAR, FAM107A, CKAP2L, LGI1, DYRK2, SGO1, POLD2, ZNF625, HNRNPA3, TMEM131L, STRA6, GPRIN1, PHC1, POU3F2, SMARCD1, KNL1, PTBP2, ADH5, NID2, NHSL3, TMCC3, PLXNC1, HAUS7, RGMA, IFRD1, FAM78A, STXBP6, NUP210, SLC25A22, CMSS1, MSH6, PDE3B, ESPL1, USH2A, CSRNP3, WDCP, ENPP2, SASS6, DCAF15, SRF, BLM, ODF2, MELK, NUP205, POLR2J2, MSANTD2, POLE, ZNF850, CDH23, TCOF1, SMARCA5, NR6A1, NUP155, HECTD2, CDCA4, EXOSC9, DCAF13, PIP5K1B, INTU, RAN, CENPF, RASA2, AK5, NEMP1, COL9A1, CCNB1IP1, ZNF710, CYB5D1, H2BC14, SPDL1, RPS21, HCN4, ITGA5, PIM1, NEUROD4, FGD6, HNRNPA1, HNRNPM, TCIM, MFAP2, KPNA2, ADGRF5, SDC1, ZDHHC18, DKC1, UBA2, EPHX2, TMEFF1, AKR1B1, RHEX, KIF23, FAM167A, H3C10, N4BP3, RBM8A, ALG10B, CES1, H4C3, IKZF1, ZC3H12B, LYAR, IL13RA2, DUS3L, FAM181A, SALL2, DICER1, CDH24, POLD1, ZNF85, APLN, TMEM209, SLC5A6, RALGPS2, MAGEL2, ACAT2, ANAPC15, KIF22, FBXO5, ZRANB2, PLA2G3, NUDT11, NALF2, ELP5, NRARP

Column: 41467_2022_29942_MOESM4_ESM.xlsx-Common_DE_-_progenitors-Unnamed_3
Caption: Next, we used RNA sequencing of PTHS and control neurons from **2**  Supplementary Data 2
Genes (263): IKZF1, DNMT3B, PHOX2B, SCML2, ACBD7, COL9A1, ADM, MCM2, SLFN13, TIMELESS, FREM1, SKIDA1, RIMS3, SLC1A6, CHRNB2, PTBP2, PGBD5, USP44, WNT2B, LRRN1, DIS3L, MGST1, ZMAT4, PRTG, ONECUT2, ZBTB16, CDC7, STRBP, DYDC2, SEMA3F, MAP7, NKAIN2, PLEKHG4B, ERVMER34-1, PAX8, GRK3, IGSF9, RASL10B, POU2F1, PAIP2B, SPSB4, CRABP1, XYLT1, CPAMD8, CRB2, RHEX, MFAP2, PCDHGC4, MUC12, CAMKV, GALNT12, PNMA3, NCAN, VEPH1, GPRIN1, LIN28B, SBK1, SEMA4D, FGF9, POU3F4, LAMA1, TCEAL2, ABCB1, PLAGL1, PIP5K1B, KCNJ16, CFAP92, PDE7A, ALPL, GJA4, PCDH15, SSUH2, CNPY1, CTNNA2, GNAL, APOLD1, TRPV3, RIMS2, GREB1L, CECR2, FOXP4, WFIKKN1, IRX2, STON2, CENPVL3, HPDL, USH2A, RBPMS2, APOC1, BEND3, SCUBE3, MAP2K6, NELL2, IGF2BP1, TRIM24, EYA1, ONECUT1, FAM181A, PDE3B, KCNC1, CTSZ, PPM1L, SYT13, REC8, IGDCC3, SLC5A4, PIK3C2B, TRPM3, ZIC2, HHIPL1, N4BP3, CALHM5, TRIM71, MMRN1, PHF21B, SHPRH, BTBD3, CBX2, TSGA10IP, KLHL14, ZNF747, ADCYAP1R1, EFS, PPP1R1A, PMEL, SLC16A9, MDK, MAPK10, ODAD2, LFNG, ATP1A3, ACVR2B, FAM78A, ZNF726, NECAB2, AIM2, KCNH7, LRP2, HGD, JARID2, NALF2, EFNA5, CD24, GLUL, NEUROD4, SOX3, ENPEP, CRYBG2, HEPH, CRABP2, SLC7A3, TMCC3, LIN28A, TAFA4, CNTNAP2, ZBTB12, MTUS1, CCDC85C, SDC1, RCBTB2, SFT2D3, CD82, RNF122, CCDC177, FGD6, ZSWIM5, NHSL3, EPB41L4A, PASK, DTX4, GBX2, TCEAL5, ARL4A, PRMT8, PLPP7, EPB41, IMPA2, SACK1H, SFMBT1, RNF175, FAM107A, ZC3H12B, ASPHD2, SEMA5B, TACR3, CDH23, CACNA1D, LINGO1, MYCN, TSPAN18, SALL2, RGMA, VSTM2L, NR6A1, HIC2, WFDC2, USP49, AMER2, COL2A1, SYT10, HCN4, SALL4, POU3F2, BEX2, SLC2A1, PBX1, SFRP2, NHS, FAM167A, AMER1, GREB1, AASS, EN2, PAX5, GDAP1L1, RCOR2, MYCL, UNG, NCALD, MSI1, OSBPL3, LRRC4, LTBP4, TMEM151B, EPHB6, PANK1, NMU, MACROH2A2, ST6GALNAC3, EPOP, PDE1B, PTPRN2, ZIC5, MTTP, FIGNL2, KCNK5, FAM174B, PTPN13, TBC1D10C, ARHGEF39, SEMA7A, C2CD5, RBFOX1, PLCH1, EDA, FGF18, NKAIN1, H4C11, IGLON5, ENPP2, NRG3, WNT3, CENPV, EML6, INAVA, PLXNC1, TMEFF1, TNN, NAP1L2, IGFBPL1, SDK2, ADGRF1, KIF21A

Column: 41467_2022_29942_MOESM4_ESM.xlsx-Common_DE_-_progenitors-Unnamed_5
Caption: Next, we used RNA sequencing of PTHS and control neurons from **2**  Supplementary Data 2
Genes (995): SH3RF3, ARHGAP23, SHTN1, KLHL6, SCG2, CSRNP1, NALCN, CCL2, JPH1, GNG12, CRHBP, NOL4L, PTPRF, EHBP1L1, ZFP36, A1BG, ABCA1, LUZP2, PLOD2, CAPNS1, ARL6IP5, MBNL1, PNMA2, ANXA1, SMURF2, ABHD15, LMO2, F2R, PARP9, F2RL1, ZC3HAV1, CDKN2A, CDKN2B, NKX3-2, ITGA4, LRRC7, BMPR2, ARSI, CD59, BMP4, RASSF5, TICAM1, CHPF, PDCD1LG2, GJB2, ARHGAP31, MALT1, NCEH1, PNOC, FOXG1, EMP1, FHL1, PDE4D, GMDS, PROS1, PAQR3, ANXA2, MRC2, KLF6, ALPK2, CHST1, TNC, PLOD1, ELOVL1, TP53INP2, TIE1, LAPTM4A, RASIP1, GABRA4, S100A6, RGS2, DGKA, PDE1C, LAT2, PEX5L, ANXA3, MXRA7, THY1, RAC2, ELMOD1, CARD16, MECOM, PYGL, DBNDD1, PADI1, DSCAM, PMP22, ELF4, NACC2, PRICKLE2, PCDHAC2, ERP27, HS3ST4, INPP4B, TRPV2, DLX2, ZMAT3, TNS2, DLK1, PLK3, LIX1L, GDNF, BNC2, ABCC1, CELF2, SLC2A14, HMCN1, PCDH12, CACNG8, SOX6, LAMA4, CNN1, CHSY3, CASS4, LAMB1, LDLRAD4, PLAAT3, P3H2, FZD4, STC2, ABL2, GXYLT1, WWTR1, JADE2, TWIST1, PLOD3, FRMD4A, ARX, C8orf88, FAM177A1, RNF152, FGF5, KLF5, HOPX, CNTN5, ADAMTS5, TNS3, FLRT3, S100A4, IKBKE, DES, ADA, NDST3, OSTM1, LGR4, TMEM71, BHLHE40, FLRT2, TNFRSF12A, GADD45B, GADD45A, ITSN2, CYP26A1, ANXA11, SEMA3D, CD34, CDH11, CAMK2N1, DIRAS2, OR2W3, NETO1, OSTF1, TPM1, WT1, SYTL5, MMP1, RGS1, SPP1, ME1, CASP8, CYP1B1, SH2B3, IGFBP5, JAK3, GASK1B, NFIX, LIPA, AFP, CLDN6, SRPX2, CAV2, ANXA4, LRRC8E, S100A11, NDFIP2, SLC16A3, MGAT4B, CPT1A, LMCD1, IL1RAP, GYG1, LTBP2, ADAM12, E2F8, TMEM87B, CALCR, FILIP1L, ANO4, RASGRF2, JAK2, SMAGP, FAM43A, SNX18, PDE11A, L1CAM, ENTREP2, PGPEP1, CAMK2D, CARD6, KDR, GUCY1A2, SDCBP, PCDHB14, GREM1, SH2D3C, SLC40A1, RAB3B, NIBAN2, MYL12A, ITPRID2, CBR3, CCDC50, RAB12, SLC35G2, SCN9A, ATG4A, SOWAHB, LIMS1, NR1H4, CNIH3, GPSM3, NFIC, MMP14, RHOBTB3, HEXB, B2M, TRIM22, PID1, DLX1, CACNA2D1, SSH1, NNAT, APLN, DLX5, ST3GAL5, MROH1, CACNB2, IL15RA, BCL3, SLC9A2, RIC1, B3GALT2, KLF16, SERPINE1, PLS3, OSMR, PXDC1, OSGIN1, STC1, OAT, KLF2, IL1R1, ZNF827, SIPA1L1, TFE3, DHRS7, SHB, CNTN3, PRKCH, SST, SUSD1, COL8A1, CEACAM1, EMP3, FERMT2, INSYN2B, HOXB5, NTNG1, VAMP5, LHX2, HHIP, AHNAK, NRP2, AFAP1, NCOA7, RHBDF2, FOSL2, RHOC, SSH2, BOK, LPP, CAP1, TENM1, ESR2, ACTG2, TGFA, NRCAM, BCL9L, HMOX1, MYC, ACOX1, NEDD4, NRG1, ALDH1L2, IFI16, ABCA3, SLC35F2, TGFB1I1, IGSF10, MCAM, HOXB4, AKAP5, RCAN1, AFAP1L1, IFITM3, SEC24D, NPY, TACC1, HGSNAT, AHNAK2, MAMDC2, GXYLT2, CRIM1, ANGPTL4, PDGFD, IFFO2, LGALS1, MAPK12, UAP1L1, QPCT, RAMP1, WDR1, COL14A1, KIFC2, TANC1, CA12, LPAR1, CALB2, ATL3, TSPO, BAMBI, MMP24OS, ICAM1, CLDN1, GGT5, ERC1, PI15, SQSTM1, FBXL3, TYK2, IFI44, GTF2H2, NCOR2, CD109, LIMA1, AIFM2, TRIM38, CHST2, KCTD4, PPP1R14C, BLVRA, GSX2, PTHLH, FBXO17, MYL12B, DOCK5, CAVIN2, NOG, TGFBR2, FBLIM1, TMEM154, NFIA, MFAP3L, NR5A2, EHD2, SETD7, INSYN2A, JAZF1, FOSL1, TCF21, ARHGAP18, PIEZO1, AFAP1L2, PPP1R17, SLC15A4, MCC, LAMP2, MEIS2, GDF5, TFPI, SH3BP5, PRAG1, SPRN, KLF10, SP140L, ODAPH, TES, HSPB1, NPTX2, F2RL2, GAS7, PIEZO2, LPCAT2, C1QL3, WDR47, IFITM2, LRCH1, GLIPR2, UGCG, OGN, LONRF2, HAS2, MOXD1, AHRR, ECM1, MYOF, BCL11A, RRAS, BCAM, AGPAT3, CALD1, TSPAN5, IDS, TRAM2, VIM, JCAD, RUNX2, TRIM58, SIX1, SFRP4, SVIL, S100A16, SCN2A, MYLK2, HSPB8, RAB31, LY96, ZNF436, DPF3, CD164, GPC4, EREG, FGFRL1, ARHGDIB, PPP3CA, ITGA1, RAB11FIP1, PCDH9, ELK3, VGF, RGS16, MARCHF4, NKX2-1, ACSS1, NFE2L2, IL11, SLC17A8, LOX, DIRAS3, TGFBI, CCND1, SCARB2, RIN1, PLXNA4, PARP4, ANKRD34A, IRF1, CCN1, KLF9, PLXND1, AMIGO2, THSD4, RSU1, RUNX1, ZNF385D, PARVB, DLC1, ADGRL4, LOXL2, PLCB1, LZTS1, TOR4A, LY6E, MEF2C, SERPINB6, ITPR2, MLPH, LMNA, SEL1L3, GPD1L, EHD4, RGL1, EDN3, COL4A1, MMP10, PAPPA, MAP3K20, CNTNAP1, GLIS3, ST3GAL1, PLAU, TGFB2, RIMS1, NFIB, ANKRD1, PCDH7, HOXB2, CAVIN1, LRRN4CL, CHRNA1, IER3, DENND2A, ITGB3, ITGBL1, ANO1, NRIP3, FMN1, HRH1, KRT8, RGS4, SHC1, CGNL1, NR3C1, SERPINF1, RGMB, CFH, TMEM158, NUDT14, FOXL1, ITGA3, STK17A, HCN1, ITGA9, SYNC, SIX3, CRTAP, SAMD4A, MEST, MAOA, MICAL2, MBNL2, L1TD1, ABI3BP, DSTN, STEAP3, ARHGEF28, CORO2B, TMX3, ITGAV, PDP1, CHL1, TSHZ1, ZNF703, ULBP2, SEPTIN11, PCDHGB5, ADGRG6, ETS1, ID3, RWDD2B, GAD1, MYRF, SYNPO, VLDLR, LTBR, COL1A1, LYPD1, SRPX, TMEM204, ATXN1, KCNG2, FZD5, TAGLN2, PCDHGB7, GDF6, IL31RA, ESAM, WIPF1, TAC3, TMEM100, KCNMA1, BCL6, ADGRA2, IL6R, TMBIM1, PDLIM1, ZHX3, GIPC3, MAMLD1, ARHGEF3, PIK3CD, COL24A1, ZBTB7B, FOXD1, FOSB, CCL11, TENM3, SLC15A3, NBL1, JAG2, SGTB, CHPT1, PRRX1, SLC7A5, YBX3, TRIB3, PTGFRN, TNFRSF10D, PITRM1, OCIAD2, LNX1, ZFHX4, THBS3, NTRK2, TM4SF1, ENC1, ARHGAP10, SULT1A1, LHX8, VXN, CALCRL, EPCIP, OLFML2A, C6orf15, CRYBG1, TIPARP, CDCP1, LRP10, RUNX1T1, COL6A2, PRNP, DENND3, BICD1, FAM91A1, JUNB, ALCAM, DAB2, CRYZ, COL25A1, MLC1, FRMD5, BMAL2, GRIA1, GPR39, PHLDA2, IRS2, MAN1A1, SYNM, ZDHHC14, TYW3, LRRTM2, ERVH48-1, CD44, BATF3, PCDHGB6, RHOJ, RGS10, MAP3K5, THBS2, NIPSNAP3A, NF2, RBM20, ZFPM2, TMEM119, ITK, TMEM200A, TSHZ3, OTX2, PHLDA1, CAPG, SHISA9, REEP5, PVR, GJA1, NHERF2, RAI2, C12orf75, FLNC, NPS, UXS1, TIMP1, MARCHF1, SLC16A4, NPY5R, CTSC, EEF1A2, ZYX, ASS1, EDN1, ZDBF2, NT5E, IER5, CPNE8, TMEFF2, STK32B, PPARGC1A, TPD52L1, OSR1, TENM2, HPRT1, GNPTAB, FOXC2, TOM1L2, STK10, TTLL7, MGLL, ASAH1, PRKCD, PCGF5, KRT80, ADAMTS1, DPYD, ITGB1, GPR50, LDOC1, FAM13C, EFEMP2, NR3C2, PKIG, SNCG, FLNB, CRACDL, LIF, ADAMTSL1, GSTT2B, VGLL2, NID1, SCN5A, PDGFB, IQCJ-SCHIP1, BHLHE41, GALNT6, TNFSF15, SH3TC1, B3GALT5, BIN1, CHODL, PCDHGA9, HOXB3, RFTN1, CASP4, SCARF1, ARHGAP42, EGFLAM, ST3GAL4, FST, KCNH1, PTPRK, ACTN1, EPHA5, IL18, CAV1, PXN, TNFRSF1A, HTRA1, SGMS2, NTRK3, PAPSS2, NNMT, OPTN, FLI1, HBEGF, AP1S2, SFXN3, STARD13, NELL1, GPR155, PEAR1, CNRIP1, GLI1, NDRG1, COL5A2, SEPTIN4, ADAM9, PIK3IP1, IL11RA, COL22A1, AGPAT2, MICA, FXYD5, AKNA, NAA20, ANKRD20A1, ARHGAP27, NABP1, IFI44L, SEC14L2, POSTN, CREB5, ANTXR2, GPC6, SHH, ADAMTS14, MAP3K1, SLC9A4, RASSF3, CAPN1, KAT2B, IQGAP1, SYK, MMP9, KRT18, GAL, CPEB2, COL4A4, ELFN2, CDKN1A, SEMA3E, INHBA, PALLD, DDAH1, SH3KBP1, CD274, PPFIBP1, CYSLTR2, DOK5, PCSK5, STAT3, NOL3, MAP3K6, MVP, VIPR1, WNK4, RBMS3, LAMC2, C3AR1, LRIG3, ROBO1, SPSB1, PFKP, KIFC3, GLIPR1, KCTD12, IL2RB, FAM89A, CRIP2, SIAH2, SYT1, PLXNB3, ADGRE5, HIVEP3, SLC32A1, AXL, CASQ1, P4HA2, NRXN3, TGFB1, SYNE3, GNB4, NEFL, PLAT, THBD, TXNDC5, WIPI1, C1QTNF6, JPH4, DEGS1, SPRED3, NFATC1, BIRC2, CEMIP, ADAMTS3, MCHR1, PRXL2C, AHR, LRATD2, LLGL2, SLC39A8, PACSIN3, SLC35D2, PLK2, RAPGEF2, STK26, BDNF, LPL, ARSJ, NLRC5, HK1, STAT6, MEF2D, NTN1, USP53, IL7R, COCH, VAX1, IRF9, NPDC1, CDH5, CDC42EP1, PLP2, DKK2, GAD2, IPCEF1, RENBP, FRMD6, ZNF560, FOLH1, NRBP2, CTSB, LGALS3, GLCE, DUSP5, TFAP2C, FLG, KLF7, THSD1, ENDOD1, NRK, PLAUR, S100A10, GAB3, HHEX, RIPOR1, UBTD1, UACA, VAV3, IFITM1, PRKACB, GABRG3, JUP, NGFR, DOK4, EVI2A, CDC50A, TTYH2, EPDR1, CD93, REXO2, DCHS2, BAG3, PJA2, FOXN3, GPAT3, VGLL3, SHISA4, CCDC9B, MYH9, GBP2, SPON2, SLC6A15, TAFA2, SYNPR, TRAK2, FJX1, LGR6, SGCB, SP100, FUT1, CPNE5, FURIN, FGF14, MSTN, CABLES1, DKK1, CD2AP, CADM1, CHRM3, IL10RB, ZCCHC24, C3orf52, FAM114A1, OCA2, RARG, KCNIP1, SERPINB8, TNFSF4, TRADD, ARHGAP26, FHL2, CD58, TIMP2, SMIM13, ARHGAP29, GAP43, EXOC3L2, NLN, SYNPO2, CREB3L1, PRDM1, SLC66A3, DSG2, NQO1, EPS8L2, MXRA5, SLC22A3, LYN, COL5A1, KREMEN1, ZBTB18, TFRC, CNTN6, NPY1R, CNR1, HEG1, RAB20
